Paper: PMC11550323
Gene lists read by software from the paper's tables and supplementary files (Rummagene). Names were converted to human gene symbols, whatever the organism studied; row order is not kept.

Column: 41598_2024_79061_MOESM1_ESM.xlsx-Sheet1-Supplemntary_Table_S1_Sequences_of_the_primeres_used_in_this_study
Genes (13): ACTB, AEBP1, MYH1, MYH2, MYH3, MYH8, MYOD1, MYOG, TNNT1, TNNT3, TPM1, TPM2, TTN
